Paper: PMC5359603
Source: Rummagene, which extracts columns of genes from supplementary tables. Genes are given as human symbols even where the study used another organism, and not in the table's order.

Column: srep44793.nxml--Gene
Caption: was the most significant SNP (P = 1.33 × 10−23; Fig. 1a and b; **Table 2**)  Association between rs109815800 and the expression of genes at the chromosome 14 body weight locus (N = 375 animals)PLAG1LYNCHCHD7RPS20IMPAD1
Genes (5): BPNT2, CHCHD7, LYN, PLAG1, RPS20
